Gene lists read by software from the paper's tables and supplementary files (Rummagene). Names were converted to human gene symbols, whatever the organism studied; row order is not kept.

Genes (839): ABL2 ACHE ACKR5 ACOT7 ACRBP ACSBG2 ACTG2 ACTL6B ACTL8 ACVR1B ACVR1C ACVR2A ACVRL1 ADAMTS1 ADAMTS10 ADAMTS6 ADD2 ADGRB1 ADGRB2 ADGRF3 ADGRL1 ADGRL2 ADGRL3 ADGRL4 ADGRV1 ADORA1 AGBL1 AGTR1 AIPL1 AKAP11 AKAP6 AKAP7 AKAP9 ALDH18A1 ALPK3 ALS2 ANO9 APEX2 APOBEC3G APOL5 AQP12A ARFGEF2 ARFRP1 ARHGAP26 ARHGEF11 ARRB1 ASIC4 ASMT ASRGL1 ATP6V1C1 ATP6V1H ATP7B ATP8A1 AVPR1B AVPR2 B3GAT1 B4GALT6 BAIAP2L2 BATF2 BAZ2B BBS9 BCAR3 BDKRB1 BLM BMP10 BMP8A BPIFB2 BRCA2 BRS3 BRSK2 BUB1B BZW2 CA12 CA13 CA9 CACNB4 CALB1 CALCRL CAPN3 CASP1 CASP5 CCDC134 CCL15 CCL4 CCNK CCR3 CCR4 CCR8 CCRL2 CD163 CD19 CD244 CD2AP CD3E CD4 CD8A CD96 CDC6 CDK11A CDK20 CDK3 CDK4 CDK5 CDK5RAP3 CDK6 CDKL1 CDKN3 CDX2 CDX4 CEL CELSR1 CELSR2 CEP290 CEP70 CERKL CGB5 CHD2 CHMP2A CHST4 CLN3 CLN5 CLPTM1L CMKLR2 CMTM6 CNR1 COASY COG5 COQ2 COX7A2L CPAMD8 CPM CPZ CRHR1 CRNN CSDC2 CSNK2A2 CSTA CTSA CTTN CXCL8 CXCL9 CXCR2 CYB5D1 CYP2S1 DBP DCLRE1A DCTN6 DDB1 DDHD1 DDX18 DDX20 DDX25 DDX3Y DDX46 DEFB118 DEFB126 DGKA DGKB DGUOK DHRS1 DHX16 DIMT1 DNAI3 DNAJC2 DNAJC5 DNASE1 DND1 DNMT3B DNTTIP1 DOCK5 DRD5 DSPP DSTYK DUX5 DYNC1I1 ECE2 ECHDC2 EDARADD EDC3 EEF2K EIF2B1 EIF2B3 EIF3K ELAVL4 ELF1 ELK3 ELOA2 EMX2 ENTPD1 ENTPD8 ERP44 ESRP2 ETV7 EXOSC1 F2R F2RL1 F2RL3 FABP4 FAM117A FAM3C FBXO38 FCGR3A FCSK FDFT1 FEN1 FETUB FEZF2 FFAR1 FFAR3 FGF22 FGFR3 FHOD3 FKBP5 FKBP6 FOSL2 FOXD4L3 FOXK2 FOXL1 FOXN3 FSD2 FUZ FZD1 FZD10 FZD3 FZD7 GAGE8 GALNT18 GAREM1 GBP7 GCG GCGR GCKR GDPD5 GIT1 GJB7 GLP1R GLP2R GMFG GMPPA GMPPB GNA14 GNAS GNAT2 GNAZ GNB1 GNB3 GNB5 GNG3 GNG7 GNRHR GPR101 GPR119 GPR143 GPR152 GPR153 GPR161 GPR162 GPR17 GPR183 GPR26 GPR3 GPR35 GPR42 GPR52 GPR55 GPR75 GPR82 GPRASP3 GPRC5B GPX2 GRHL1 GRIK5 GRK2 GRK3 GRM1 GRM2 GRM3 GRM4 GRM6 GRM7 GSC2 GSK3A GTF2H1 GTF2I GTPBP8 H3-4 HAL HDHD5 HEMK2 HEPH HHEX HLA-DRB3 HOXB1 HRH4 HS3ST4 HSD11B1L HSF1 HSP90AB1 HSPA8 HTR1A HTR1D HTR3A HTR3B IER5L IFITM1 IFNE IGFBP3 IKBKB IMPA2 INO80B INTS5 INTS7 IP6K1 IP6K3 IRAK3 IRX4 ISCA1 ITM2C ITPKC ITPR1 JUN KCNIP2 KCNIP4 KCNJ3 KCTD8 KDM5C KDM7A KHK KIF19 KISS1R KLC2 KLHDC9 KLHL41 KRAS KRTAP10-10 KRTAP10-12 KRTAP10-2 KRTAP10-9 KRTDAP LAMP3 LATS1 LCE2B LGR4 LHCGR LIMD2 LIME1 LPAR2 LPAR3 LPAR4 LPAR6 LPL LRIG2 LRRC10 LRRC28 LRRC8E LRRTM4 LSM3 LTB4R LTF LYPD1 LYPD3 LYSMD3 MAEA MAP2K2 MAP3K10 MAP3K12 MAP3K14 MAP3K5 MAP3K6 MAP3K7 MAP3K8 MAP3K9 MAP4K1 MAP4K3 MAP4K5 MAPK1 MAPK11 MAPK13 MAPK8IP2 MAPKAPK3 MARCHF4 MARCHF6 MARK4 MAS1 MAS1L MC1R MC2R MCM3 MCM5 MED25 MED28 MLYCD MMP11 MMP12 MMP2 MMUT MPO MPP3 MPZL1 MRGPRF MRGPRX4 MRPL53 MRPL57 MS4A2 MTNR1A MTNR1B MTOR MUS81 MVD MYEOV MYF5 MYL7 MYO18A MYO19 MYO3B MYOD1 N4BP2 NAA50 NAPA NDUFS1 NEBL NEK2 NEK3 NEK4 NEK9 NFU1 NME3 NME6 NMNAT1 NMRK2 NMUR2 NOAZFP NOB1 NPBWR2 NPFFR1 NPR1 NPR2 NPR3 NPY5R NRBP1 NSMAF NTRK1 NTSR1 NUBPL OASL OPA1 OPN3 OPN5 OPRK1 OR10A3 OR10H1 OR1C1 OR1D2 OR1D4 OR1E2 OR1G1 OR1J2 OR2A4 OR2B2 OR2C1 OR2C3 OR2F1 OR2H2 OR2J2 OR2T1 OR2W1 OR3A1 OR3A2 OR3A3 OR51B4 OR51E2 OR5I1 OR5P3 OR5V1 OR6A2 OR7C2 OR8B8 ORAI2 ORMDL2 OSTM1 OXER1 OXTR P2RY10 P2RY12 P2RY2 P2RY4 P2RY6 PADI1 PAK2 PANK4 PAQR9 PARVB PCCA PCED1A PCK1 PCOLCE2 PCSK1N PDC PDE1B PDGFRB PDHX PDK1 PDK4 PDPK1 PDRG1 PDZRN4 PER2 PEX6 PFKFB3 PFN4 PGK1 PHC3 PHKA2 PI4KA PI4KB PIGZ PIK3C2G PIK3CA PIK3CG PIM2 PINK1 PIP5K1A PIP5KL1 PITPNM3 PKHD1 PKM PKN1 PKN2 PKN3 PKNOX1 PLA2G2E PLA2G3 PLA2G7 PLCG1 PLPPR4 PPM1B PPM1L PRB4 PRKACA PRKACB PRKAG3 PRKAR2B PRKCB PRKCE PRKCH PRKCQ PRKCSH PRKD1 PRKDC PROKR1 PROP1 PRSS50 PSMA6 PSMC3IP PTGDR PTGER2 PTGFR PTGR2 PTH PTK2 PTK2B PTPDC1 PTPN18 PTPN5 PTPRJ PTPRQ PUS1 PVALB RAB3A RAC1 RACGAP1 RAD54B RAMP1 RAPGEF1 RAPGEF2 RAPGEF3 RAX RBM12 RBM43 RBMX RBMXL2 RCC1L REEP1 RELN REPIN1 RERE REST RFC1 RFLNB RGL2 RGS14 RGS16 RGS20 RGS3 RGS4 RGS5 RGS6 RHOB RHOF RIF1 RIOK1 RIOK3 RIPK2 RNF41 ROS1 RPF1 RPP25 RPS24 RPS6KA4 RPS6KB1 RRAS2 RSPH6A RXFP1 RXFP3 S100B S1PR2 S1PR4 S1PR5 SAC3D1 SAMD4B SBSN SCGB1D2 SCYL1 SDSL SEH1L SEL1L2 SEPTIN5 SERGEF SERINC3 SERPINA10 SERPINB5 SERPINF2 SERPINH1 SERTAD2 SERTAD3 SESN3 SH2D3C SH3YL1 SHC1 SIGLEC8 SLC25A24 SLC35F1 SLC44A4 SLC66A1 SLC75A1 SLK SMARCAL1 SMC1A SMG7 SMNDC1 SMR3A SNAPC5 SND1 SNX10 SNX27 SNX4 SNX8 SPANXA1 SPCS1 SPHK1 SPHK2 SPINK4 SPINT2 SPR SQSTM1 SRC SRCAP SRMS SRPK3 SRPX2 SS18L2 SSTR1 SSTR4 SSTR5 SSU72 SSX3 ST6GALNAC4 STIMATE STK10 STK17B STK3 STK32A STK35 STK38L STK39 STRADA STRN4 STX11 SYNC TAAR6 TAAR8 TAAR9 TACR1 TACR2 TACR3 TAGLN3 TARS2 TARS3 TAS1R1 TAS2R1 TAS2R13 TAS2R14 TAS2R16 TAS2R39 TAS2R40 TAS2R46 TAS2R9 TBCA TBL3 TBR1 TBXA2R TCL1B TDRD12 TEKT2 TEKTL1 TFCP2L1 TGFA TGFB2 TGFBR1 TGFBR2 TGM1 THAP7 THOC7 THYN1 TINAG TJP2 TJP3 TK2 TKTL1 TLK2 TLR3 TLX3 TM2D3 TMEM115 TMEM121 TMEM121B TMEM156 TMEM177 TMEM179 TMEM187 TMEM200B TMEM38B TMOD3 TMOD4 TNIK TNPO2 TNRC6A TOP3B TOX4 TP53BP2 TPK1 TRA2A TRABD TRAF1 TRAF3IP3 TRAPPC3 TREX1 TRHDE TRIM11 TRIM3 TRIM36 TRIM73 TRIM74 TRMT2A TRPM7 TSC2 TSHR TSPAN1 TSPAN14 TSPY2 TSSK2 TSSK6 TUBA3C TXNDC9 TXNIP TYRO3 TYROBP U2AF1 UBAP2L UBE2K UBE2R2 UFD1 UGCG ULBP1 ULK2 UNC93B1 UQCR10 UQCR11 URM1 UROS UTS2R UVRAG VIP VIPR1 VIPR2 VN1R1 VN1R2 VNN2 VPS4A VPS72 VWC2 WDR82 WFDC2 WHR1 WNK1 WNT16 WNT9A WRN YIPF2 YKT6 YPEL1 YWHAE ZBED4 ZBP1 ZBTB11 ZC3H7A ZCCHC4 ZDHHC6 ZDHHC8 ZKSCAN4 ZMPSTE24 ZNF224 ZNF267 ZNF285 ZNF324B ZNF354C ZNF430 ZNF524 ZNF544 ZNF606 ZNF611 ZNF699 ZNF70 ZNF773 ZNF777 ZNF790 ZP2 ZSCAN26 ZSWIM6
Column: pone.0116096.s005.xlsx-Primary_positives_retested-Unnamed_15
Caption: 870 genes, including all 161 positive kinases and the top 709 ranked by Q (**S3 Table**)  1046 “primary S6P positives” from MiaPaCa cells. Sheet A: Primary positives chosen for retesting with 4 individual RNAi-see Supp Table 4; results shown here are from initial testing with RNAi pool Sheet B: Primary S6P positives not retested with individual RNAis. Primary S6P positives NOT selected for retesting with the 4 individual RNAi used in the intial screen.(XLSX)  Click here for additional data file

Genes (167): ABCA13 ABCG2 ACSS1 ACYP1 ADAM21 ADAP2 ADIG ADIPOR1 ALYREF ANG ANKHD1 ANKRD35 ANO3 ANXA9 APOH ARCN1 ARHGAP11A ASB12 ASB15 ASIC2 ATP5MG ATP6AP2 B3GALT2 BIN2 BMP8B BNIPL C1QTNF8 CCDC24 CCDC33 CCL4L2 CDC42EP5 CDKN2A CELA2A CELA3A CENPT CFAP57 CGB2 CHAF1B CIAO3 CMTM2 CNIH3 COLEC10 CRIPT CWF19L2 DEFA1 DLX1 DNAI7 DNHD1 DNM2 EIF4E1B EIF4G3 EYA3 FLOT1 FXYD3 GNG5 GNGT2 GOLPH3 GPATCH1 GPR119 GPR84 GRB7 GSC HELT HTRA1 IFNA16 IGFL3 IKZF4 INTS6 KCNMB2 KCTD4 KLHDC3 KLHL26 KRT25 LCN15 LGALS9 LPAR5 LRRC59 LSM14B LYPLAL1 LYSMD4 MCM10 MINDY1 MMP8 MOB3C MTMR10 NAA30 NDUFA7 NDUFC1 NMRAL1 NPEPPS OR1F1 OR1I1 OR1L6 OSBPL2 PABPC5 PAGE3 PAIP1 PCDHB13 PCDHGA2 PGM1 PLA2G2F PLSCR5 PNLIPRP2 PNPLA7 POLR2A POLR3F POLR3G POU3F2 PRAMEF20 PRAMEF8 PROCA1 PSMA8 PYCR2 RCAN2 RDH12 RFPL4A RHOQ RIDA RNF121 RNF169 RNF215 RPS13 RRAGB SAMD11 SERPINB10 SHISA4 SIKE1 SLAMF7 SLC22A10 SLC22A15 SLC38A6 SLC39A1 SLCO4C1 SLU7 SMU1 STRIP2 SYNJ2BP TBC1D4 TDRD10 TELO2 TGM6 TICAM1 TMED6 TMEFF1 TMEM51 TOR1AIP2 TREM2 TSC22D2 TSLIG3C TTC7B UBE2NL USP43 VMAC ZFP2 ZMAT5 ZNF132 ZNF407 ZNF410 ZNF420 ZNF512B ZNF558 ZNF570 ZNF578 ZNF583 ZNF749 ZNF75A ZSWIM3
Column: pone.0116096.s005.xlsx-Primary_positives_NOT_retested-Primary_S6P_positives_NOT_selected_for_retesting_with_the_4_individual_RNAi_used_in_the_intial_screen; pone.0116096.s005.xlsx-Primary_positives_NOT_retested-Unnamed_8

Genes (838): ABL2 ACHE ACKR5 ACOT7 ACRBP ACSBG2 ACTG2 ACTL6B ACTL8 ACVR1B ACVR1C ACVR2A ACVRL1 ADAMTS1 ADAMTS10 ADAMTS6 ADD2 ADGRB1 ADGRB2 ADGRF3 ADGRL1 ADGRL2 ADGRL3 ADGRL4 ADGRV1 ADORA1 AGBL1 AGTR1 AIPL1 AKAP11 AKAP6 AKAP7 AKAP9 ALDH18A1 ALPK3 ALS2 ANO9 APEX2 APOBEC3G APOL5 AQP12A ARFGEF2 ARFRP1 ARHGAP26 ARHGEF11 ARRB1 ASIC4 ASMT ASRGL1 ATP6V1C1 ATP6V1H ATP7B ATP8A1 AVPR1B AVPR2 B3GAT1 B4GALT6 BAIAP2L2 BATF2 BAZ2B BBS9 BCAR3 BDKRB1 BLM BMP10 BMP8A BPIFB2 BRCA2 BRS3 BRSK2 BUB1B BZW2 CA12 CA13 CA9 CACNB4 CALB1 CALCRL CAPN3 CASP1 CASP5 CCDC134 CCL15 CCL4 CCNK CCR3 CCR4 CCR8 CCRL2 CD163 CD19 CD244 CD2AP CD3E CD4 CD8A CD96 CDK11A CDK20 CDK3 CDK4 CDK5 CDK5RAP3 CDK6 CDKL1 CDKN3 CDX2 CDX4 CEL CELSR1 CELSR2 CEP290 CEP70 CERKL CGB5 CHD2 CHMP2A CHST4 CLN3 CLN5 CLPTM1L CMKLR2 CMTM6 CNR1 COASY COG5 COQ2 COX7A2L CPAMD8 CPM CPZ CRHR1 CRNN CSDC2 CSNK2A2 CSTA CTSA CTTN CXCL8 CXCL9 CXCR2 CYB5D1 CYP2S1 DBP DCLRE1A DCTN6 DDB1 DDHD1 DDX18 DDX20 DDX25 DDX3Y DDX46 DEFB118 DEFB126 DGKA DGKB DGUOK DHRS1 DHX16 DIMT1 DNAI3 DNAJC2 DNAJC5 DNASE1 DND1 DNMT3B DNTTIP1 DOCK5 DRD5 DSPP DSTYK DUX5 DYNC1I1 ECE2 ECHDC2 EDARADD EDC3 EEF2K EIF2B1 EIF2B3 EIF3K ELAVL4 ELF1 ELK3 ELOA2 EMX2 ENTPD1 ENTPD8 ERP44 ESRP2 ETV7 EXOSC1 F2R F2RL1 F2RL3 FABP4 FAM117A FAM3C FBXO38 FCGR3A FCRL3 FCSK FDFT1 FEN1 FETUB FEZF2 FFAR1 FFAR3 FGF22 FGFR3 FHOD3 FKBP5 FKBP6 FOSL2 FOXD4L3 FOXK2 FOXL1 FOXN3 FSD2 FUZ FZD1 FZD10 FZD3 FZD7 GAGE8 GALNT18 GAREM1 GBP7 GCG GCGR GCKR GDPD5 GIT1 GJB7 GLP1R GLP2R GMFG GMPPA GMPPB GNA14 GNAS GNAT2 GNAZ GNB1 GNB3 GNB5 GNG3 GNG7 GPR101 GPR119 GPR143 GPR152 GPR153 GPR161 GPR162 GPR17 GPR183 GPR26 GPR3 GPR35 GPR42 GPR52 GPR55 GPR75 GPR82 GPRASP3 GPRC5B GPX2 GRHL1 GRIK5 GRK2 GRK3 GRM1 GRM2 GRM3 GRM4 GRM6 GRM7 GSC2 GSK3A GTF2H1 GTF2I GTPBP8 H3-4 HAL HDHD5 HEMK2 HEPH HHEX HLA-DRB3 HOXB1 HRH4 HS3ST4 HSD11B1L HSF1 HSP90AB1 HSPA8 HTR1A HTR1D HTR3A HTR3B IER5L IFITM1 IFNE IGFBP3 IKBKB IMPA2 INO80B INTS5 INTS7 IP6K1 IP6K3 IRAK3 IRX4 ISCA1 ITM2C ITPKC ITPR1 JUN KCNIP2 KCNIP4 KCNJ3 KCTD8 KDM5C KDM7A KHK KIF19 KISS1R KLC2 KLHDC9 KLHL41 KRAS KRTAP10-10 KRTAP10-12 KRTAP10-2 KRTAP10-9 KRTDAP LAMP3 LATS1 LCE2B LGR4 LHCGR LIMD2 LIME1 LPAR2 LPAR3 LPAR4 LPAR6 LPL LRIG2 LRRC10 LRRC28 LRRC8E LRRTM4 LSM3 LTB4R LTF LYPD1 LYPD3 LYSMD3 MAEA MAP2K2 MAP3K10 MAP3K12 MAP3K14 MAP3K5 MAP3K6 MAP3K7 MAP3K8 MAP3K9 MAP4K1 MAP4K3 MAP4K5 MAPK1 MAPK11 MAPK13 MAPK8IP2 MAPKAPK3 MARCHF4 MARCHF6 MARK4 MAS1 MAS1L MC1R MC2R MCM3 MCM5 MED25 MED28 MLYCD MMP11 MMP12 MMP2 MMUT MPO MPP3 MPZL1 MRGPRF MRGPRX4 MRPL53 MRPL57 MS4A2 MTNR1A MTNR1B MTOR MUS81 MVD MYEOV MYF5 MYL7 MYO18A MYO19 MYO3B MYOD1 N4BP2 NAA50 NAPA NDUFS1 NEBL NEK2 NEK3 NEK4 NEK9 NFU1 NME3 NME6 NMNAT1 NMRK2 NMUR2 NOAZFP NOB1 NPBWR2 NPFFR1 NPR1 NPR2 NPR3 NPY5R NRBP1 NSMAF NTRK1 NTSR1 NUBPL OASL OPA1 OPN3 OPN5 OPRK1 OR10A3 OR10H1 OR1C1 OR1D2 OR1D4 OR1E2 OR1G1 OR1J2 OR2A4 OR2B2 OR2C1 OR2C3 OR2F1 OR2H2 OR2J2 OR2T1 OR2W1 OR3A1 OR3A2 OR3A3 OR51B4 OR51E2 OR5I1 OR5P3 OR5V1 OR6A2 OR7C2 OR8B8 ORAI2 ORMDL2 OSTM1 OXER1 OXTR P2RY10 P2RY12 P2RY2 P2RY4 P2RY6 PADI1 PAK2 PANK4 PAQR9 PARVB PCCA PCED1A PCK1 PCOLCE2 PCSK1N PDC PDE1B PDGFRB PDHX PDK1 PDK4 PDPK1 PDRG1 PDZRN4 PER2 PEX6 PFKFB3 PFN4 PGK1 PHC3 PHKA2 PI4KA PI4KB PIGZ PIK3C2G PIK3CA PIK3CG PIM2 PINK1 PIP5K1A PIP5KL1 PITPNM3 PKHD1 PKM PKN1 PKN2 PKN3 PKNOX1 PLA2G2E PLA2G3 PLA2G7 PLCG1 PLPPR4 PPM1B PPM1L PRB4 PRKACA PRKACB PRKAG3 PRKAR2B PRKCB PRKCE PRKCH PRKCQ PRKCSH PRKD1 PRKDC PROKR1 PROP1 PRSS50 PSMA6 PSMC3IP PTGDR PTGER2 PTGFR PTGR2 PTH PTK2 PTK2B PTPDC1 PTPN18 PTPN5 PTPRJ PTPRQ PUS1 PVALB RAB3A RAC1 RACGAP1 RAD54B RAMP1 RAPGEF1 RAPGEF2 RAPGEF3 RAX RBM12 RBM43 RBMX RBMXL2 RCC1L REEP1 RELN REPIN1 RERE REST RFC1 RFLNB RGL2 RGS14 RGS16 RGS20 RGS3 RGS4 RGS5 RGS6 RHOB RHOF RIF1 RIOK1 RIOK3 RIPK2 RNF41 ROS1 RPF1 RPP25 RPS24 RPS6KA4 RPS6KB1 RRAS2 RSPH6A RXFP1 RXFP3 S100B S1PR2 S1PR4 S1PR5 SAC3D1 SAMD4B SBSN SCGB1D2 SCYL1 SDSL SEH1L SEL1L2 SEPTIN5 SERGEF SERINC3 SERPINA10 SERPINB5 SERPINF2 SERPINH1 SERTAD2 SERTAD3 SESN3 SH2D3C SH3YL1 SHC1 SIGLEC8 SLC25A24 SLC35F1 SLC44A4 SLC66A1 SLC75A1 SLK SMARCAL1 SMC1A SMG7 SMNDC1 SMR3A SNAPC5 SND1 SNX10 SNX27 SNX4 SNX8 SPANXA1 SPCS1 SPHK1 SPHK2 SPINK4 SPINT2 SPR SQSTM1 SRC SRCAP SRMS SRPK3 SRPX2 SS18L2 SSTR1 SSTR4 SSTR5 SSU72 SSX3 ST6GALNAC4 STIMATE STK10 STK17B STK3 STK32A STK35 STK38L STK39 STRADA STRN4 STX11 SYNC TAAR6 TAAR8 TAAR9 TACR1 TACR2 TACR3 TAGLN3 TARS2 TARS3 TAS1R1 TAS2R1 TAS2R13 TAS2R14 TAS2R16 TAS2R39 TAS2R40 TAS2R46 TAS2R9 TBCA TBL3 TBR1 TBXA2R TCL1B TDRD12 TEKT2 TEKTL1 TFCP2L1 TGFA TGFB2 TGFBR1 TGFBR2 TGM1 THAP7 THOC7 THYN1 TINAG TJP2 TJP3 TK2 TKTL1 TLK2 TLR3 TLX3 TM2D3 TMEM115 TMEM121 TMEM121B TMEM156 TMEM177 TMEM179 TMEM187 TMEM200B TMEM38B TMOD3 TMOD4 TNIK TNPO2 TNRC6A TOP3B TOX4 TP53BP2 TPK1 TRA2A TRABD TRAF1 TRAF3IP3 TRAPPC3 TREX1 TRHDE TRIM11 TRIM3 TRIM36 TRIM73 TRIM74 TRMT2A TRPM7 TSC2 TSHR TSPAN1 TSPAN14 TSPY2 TSSK2 TSSK6 TUBA3C TXNDC9 TXNIP TYRO3 TYROBP U2AF1 UBAP2L UBE2K UBE2R2 UFD1 UGCG ULBP1 ULK2 UNC93B1 UQCR10 UQCR11 URM1 UROS UTS2R UVRAG VIP VIPR1 VIPR2 VN1R1 VN1R2 VNN2 VPS4A VPS72 VWC2 WDR82 WFDC2 WHR1 WNK1 WNT16 WNT9A WRN YIPF2 YKT6 YPEL1 YWHAE ZBED4 ZBP1 ZBTB11 ZC3H7A ZCCHC4 ZDHHC6 ZDHHC8 ZKSCAN4 ZMPSTE24 ZNF224 ZNF267 ZNF285 ZNF324B ZNF354C ZNF430 ZNF524 ZNF544 ZNF606 ZNF611 ZNF699 ZNF70 ZNF773 ZNF777 ZNF790 ZP2 ZSCAN26 ZSWIM6
Column: pone.0116096.s006.xlsx-Summary-single_RNAis-Gene_Symbol
Caption: many of the potential positive hits were confirmed by 0–4 individual siRNAs (listed in **S4 Table**)  Results of retesting 870 “primary S6P positives” with individual RNAis.Number of RNAi scoring positive.(XLSX)  Click here for additional data file

Genes (87): ANKUB1 B3GALT5 BCAP31 BCL2 C1orf210 C1orf50 C3orf62 CBLN2 CCDC59 CD4 CEPT1 CFLAR CLTB COMT CTC1 DMPK DNASE2 EEF2K ENHO EPM2AIP1 FCHSD2 FGF14 FGFR3 GBP1 GID4 GPA33 HK2 HS3ST3A1 HSD3B7 IRAK3 KALRN KCTD14 KLHL15 KRT26 LAMTOR5 MATK MCAT MMP7 MVP NXF1 OGG1 OPN1SW OR52A1 OR5F1 P3H4 PCGF3 PFKFB1 POLR2C PPP1R15B PRKCH PRPF19 PRRT1 PSMC3 PSMC4 PSMD6 PTPRQ RAP1A RBM19 RBM7 RGS1 RPS15 RPS15A RPS17 RPS18 RPS23 RPS26 RPS3A RPS6 RPS7 RPS8 RRAD SF3A2 SF3B4 SF3B5 SLC35A1 SLC39A7 SNRNP200 SORT1 STX6 SYT9 TNK2 TOMM70 TSSK3 UST VPS52 ZNF226 ZNF568
Column: pone.0116096.s004.xlsx-poss_S6P_excluded-low_cell-Unnamed_6
Caption: positives so as to eliminate proliferative failure for reasons other than inhibition of mTOR (**S2 Table**)  RNAi pool positives excluded because cell numbers were reduced >2S.D. below cell number seen with mTOR RNAi.Primary S6P positives not retested due to reduced cell number > 2SD below the mTOR RNAi on plates used for scoring. N = scramble RNAi (negative control); P = mTOR RNAi (positive control); X = experimental RNAi.(XLSX)  Click here for additional data file

Genes (100): AARS1 AKT1S1 ATP6AP1 ATP6V0A1 ATP6V0A2 ATP6V0A4 ATP6V0B ATP6V0C ATP6V0D1 ATP6V0D2 ATP6V0E1 ATP6V0E2 ATP6V1A ATP6V1B1 ATP6V1B2 ATP6V1C1 ATP6V1C2 ATP6V1D ATP6V1E1 ATP6V1E2 ATP6V1F ATP6V1G1 ATP6V1G3 ATP6V1H CARS1 CTU1 DARS1 DEPDC5 DEPTOR EPRS1 FARSA FARSB FIG4 FLCN GLUD1 GPHN HARS1 IARS1 KARS1 LAMTOR1 LAMTOR2 LAMTOR3 LAMTOR5 LARS1 MAP4K3 MAPKAP1 MLST8 MOCS1 MOCS2 MOCS3 MTOR NARS1 NFS1 NPRL2 NPRL3 PIK3C2A PIK3C2B PIK3C3 PIK3CA PIK3CB PIK3CD PIK3CG PIK3R1 PIK3R2 PIK3R4 PIKFYVE RARS1 RHEB RHEBL1 RICTOR RPS6KA1 RPS6KA2 RPS6KA3 RPS6KA4 RPS6KA5 RPS6KA6 RPS6KB1 RPS6KB2 RPS6KC1 RPS6KL1 RRAGA RRAGB RRAGC RRAGD SEC13 SEH1L SH3BP4 SLC36A1 SLC36A2 SLC36A3 SLC36A4 SQSTM1 TARS1 TSC1 TSC2 VARS1 WARS1 WDR24 WDR59 YARS1
Column: pone.0116096.s008.xlsx-only_specific_plates-Gene_Symbol
Caption: Performance of putatively known mTORC1/S6-P regulators in primary Screen.The effect of RNAi pools directed against putatively known regulators of S6-P in the MiaPaCa cell primary screen. Blue identifies plates not included in the scoring due to unacceptably low plate z’ values.(XLSX)  Click here for additional data file

Genes (99): AARS1 AKT1S1 ATP6AP1 ATP6V0A1 ATP6V0A2 ATP6V0A4 ATP6V0B ATP6V0C ATP6V0D1 ATP6V0D2 ATP6V0E1 ATP6V0E2 ATP6V1A ATP6V1B1 ATP6V1B2 ATP6V1C1 ATP6V1C2 ATP6V1D ATP6V1E1 ATP6V1E2 ATP6V1F ATP6V1G1 ATP6V1G3 ATP6V1H CARS1 CTU1 DARS1 DEPDC5 DEPTOR EPRS1 FARSA FARSB FIG4 FLCN GLUD1 GPHN HARS1 IARS1 KARS1 LAMTOR1 LAMTOR2 LAMTOR3 LAMTOR5 MAP4K3 MAPKAP1 MLST8 MOCS1 MOCS2 MOCS3 MTOR NARS1 NFS1 NPRL2 NPRL3 PIK3C2A PIK3C2B PIK3C3 PIK3CA PIK3CB PIK3CD PIK3CG PIK3R1 PIK3R2 PIK3R4 PIKFYVE RARS1 RHEB RHEBL1 RICTOR RPS6KA1 RPS6KA2 RPS6KA3 RPS6KA4 RPS6KA5 RPS6KA6 RPS6KB1 RPS6KB2 RPS6KC1 RPS6KL1 RRAGA RRAGB RRAGC RRAGD SEC13 SEH1L SH3BP4 SLC36A1 SLC36A2 SLC36A3 SLC36A4 SQSTM1 TARS1 TSC1 TSC2 VARS1 WARS1 WDR24 WDR59 YARS1
Column: pone.0116096.s008.xlsx-all_plates-Gene_Symbol

Paper: PMC4366019
